Paper: PMC8239309
Gene lists read by software from the paper's tables and supplementary files (Rummagene). Names were converted to human gene symbols, whatever the organism studied; row order is not kept.

Column: Table_3.xlsx-gProfiler_cporcellus_4-26-2021-Table_S3_Guinea_pig_immune_process_transcripts
Caption: the immune response were differentially expressed between the two groups ( Figure 3B , **Table S3**)  Click here for additional data file
Genes (1355): A2M, ABCC9, ABI1, ABL1, ACE, ACIN1, ACOD1, ACP6, ACTG1, ACTN1, ACTR2, ACTR3, ACVR1B, ACVR2A, ADA, ADAM10, ADAM15, ADAM17, ADAM8, ADAR, ADCY7, ADD1, ADD2, ADGRG3, ADIPOQ, ADORA1, ADORA2A, ADORA2B, ADTRP, AGBL4, AGBL5, AGER, AGPAT5, AIMP1, AIRE, AKAP1, AKIRIN1, AKT1, ALAS2, ALOX5, ALPK1, ANGPT1, ANKRD17, ANKRD54, ANLN, ANO6, ANXA1, ANXA3, AP1G1, AP3B1, AP3D1, APBB1IP, APCS, APLF, APOA1, APOA4, APOE, APP, APPL1, APPL2, AQP3, ARG1, ARG2, ARHGEF2, ARHGEF5, ARHGEF7, ARID5A, ARIH2, ARL11, ARMC5, ARMC6, ARRB2, ARTN, ASXL1, ATAD3A, ATAD5, ATF4, ATG5, ATG7, ATM, ATP11C, ATP5IF1, ATP6AP1, ATXN1L, AXL, AZI2, B2M, B4GALT1, BACH2, BAG6, BAK1, BAP1, BARX1, BATF, BATF2, BATF3, BAX, BCAR1, BCL10, BCL11B, BCL2, BCL2L11, BCL3, BCL6, BCR, BECN1, BLK, BLNK, BLOC1S3, BLOC1S6, BMP4, BMP6, BMPR1A, BNIP3, BNIP3L, BPIFA1, BPIFB1, BPIFB3, BRAF, BRD1, BSG, BTK, BTLA, BTN2A2, BTNL2, C1QA, C1QB, C1QBP, C1QC, C1S, C2, C3AR1, C4BPA, C4BPB, C5, C5AR1, C5AR2, C6, C7, C8A, C8B, C8G, CACNA1F, CACNB3, CACTIN, CADM1, CALCOCO2, CALCR, CALR, CAMK1D, CAMK4, CARD11, CARD9, CASP1, CASP8, CAV1, CBFA2T3, CBLB, CCDC134, CCDC88B, CCL11, CCL17, CCL19, CCL20, CCL21, CCL22, CCL27, CCL7, CCN3, CCN4, CCNB2, CCND3, CCR10, CCR6, CCR7, CCR8, CCR9, CD101, CD109, CD151, CD180, CD19, CD1D, CD200, CD207, CD22, CD226, CD247, CD248, CD274, CD276, CD28, CD300A, CD320, CD34, CD36, CD3D, CD3E, CD40, CD40LG, CD44, CD47, CD5, CD5L, CD6, CD74, CD79B, CD81, CD83, CD84, CD9, CD96, CD99L2, CDC37, CDC42, CDC42EP2, CDC42EP4, CDC73, CDH17, CDIN1, CDK5RAP3, CDK6, CDKN1A, CDKN2B, CEBPB, CEBPE, CFD, CFP, CH25H, CHD7, CHGA, CIAO3, CIAPIN1, CIB1, CIITA, CITED2, CKLF, CLCF1, CLDN18, CLEC1B, CLEC4E, CLEC4G, CLEC5A, CLEC7A, CLPTM1, CLU, CMKLR1, CMTM7, CNOT4, CNOT7, CNR2, COL3A1, COLEC11, COLEC12, CORO1A, CR2, CREB1, CREB3, CRIP2, CRIPTO, CRK, CRKL, CRTAM, CRTC3, CSF1R, CSF2, CSF3, CSF3R, CST7, CTC1, CTLA4, CTNNB1, CTNNBIP1, CTPS1, CTR9, CTSC, CTSE, CTSH, CTSS, CUEDC2, CUL4A, CX3CL1, CX3CR1, CXCL10, CXCL11, CXCL12, CXCL14, CXCL17, CXCL6, CXCL8, CXCL9, CXCR3, CXCR5, CYBA, CYBB, CYBC1, CYLD, CYP19A1, CYP26B1, CYP27B1, CYP7B1, CYRIB, CYSLTR1, DAPK1, DAPK3, DBH, DCAF1, DCAF15, DCLRE1C, DCST1, DCSTAMP, DDIT4, DDOST, DDX21, DDX60, DEFB110, DEFB113, DEFB123, DEFB124, DEFB127, DENND1B, DHPS, DHRS7B, DHTKD1, DHX36, DHX58, DLG1, DLG5, DLL1, DLL4, DMTN, DNAJA3, DNAJB9, DNASE1L3, DNASE2, DNM1L, DOCK1, DOCK11, DOCK2, DOCK8, DPEP1, DPP4, DRD2, DROSHA, DTX3L, DUSP1, DUSP10, DUSP22, DYRK3, DYSF, EBI3, ECM1, EDA, EDN2, EDN3, EDNRB, EEF2, EFNA2, EFNB1, EFNB2, EFNB3, EGR1, EGR3, EIF2AK1, EIF2B1, EIF2B2, EIF2B3, EIF6, ELANE, ELF1, ELF4, ELMOD2, EMILIN1, EML1, EMP2, ENDOU, ENPP1, ENPP2, ENPP3, ENTPD7, EOMES, EP300, EPAS1, EPHA2, EPHB3, EPHB6, EPO, EPRS1, EPS8, EPX, ERAP1, ERBB2, ERCC1, ERCC2, EREG, ESCO2, ETS1, ETV6, EVI2B, EXO1, EXOSC3, EXOSC5, EXT1, EZH2, EZR, F11R, F2, F2RL1, F7, FADD, FAM20C, FANCA, FANCC, FANCD2, FARP2, FAS, FASN, FAU, FAXDC2, FBN1, FBXO38, FBXO7, FBXO9, FBXW7, FCER1G, FCRL1, FCRLB, FER, FFAR2, FGA, FGB, FGF10, FGL2, FGR, FKBP1B, FLI1, FLNB, FLT1, FLT3, FLT3LG, FLVCR1, FNIP1, FOS, FOXF1, FOXJ1, FOXN1, FOXP3, FSHB, FSHR, FST, FSTL3, FUT4, FUT7, FUT9, FYB1, FYB2, FYN, FZD5, FZD7, FZD9, G3BP2, G6PD, GAB2, GAB3, GABPA, GAS6, GATA1, GATA2, GATA3, GATA6, GBA1, GBP1, GCH1, GCNT1, GFI1, GLI3, GLMN, GLO1, GOLPH3, GPAM, GPATCH3, GPC3, GPI, GPLD1, GPR15, GPR17, GPR171, GPR174, GPR18, GPR183, GPR31, GPR55, GPR68, GPS2, GRN, GSN, H2BC21, H4C11, H4C15, H4C8, HAMP, HAND2, HAX1, HCLS1, HEATR9, HECTD1, HELLS, HES1, HFE, HIF1A, HK1, HLA-DMA, HLA-DOA, HLA-DOB, HLA-DQB2, HLA-DRA, HLX, HMGB2, HMGB3, HMOX1, HOXA3, HOXA5, HOXA9, HOXB6, HPRT1, HPX, HRAS, HRG, HRH1, HSD3B7, HSP90AA1, HSP90AB1, HSPA9, HSPD1, HYAL2, ICOS, IDE, IDO1, IFI35, IFIH1, IFIT1B, IFIT5, IFNAR1, IFNG, IFNGR2, IFNLR1, IFT54, IGF1, IGF1R, IGF2, IGFBP2, IHH, IKBKE, IKZF1, IKZF3, IL10, IL12B, IL12RB1, IL13, IL13RA2, IL15, IL16, IL17A, IL17D, IL17F, IL17RA, IL17RC, IL18, IL18R1, IL18RAP, IL1A, IL1B, IL1R1, IL1RN, IL2, IL20, IL20RB, IL21, IL23A, IL25, IL27, IL27RA, IL2RA, IL31RA, IL33, IL33R, IL34, IL36R, IL36RN, IL38, IL5, IL6ST, IL7, IL7R, ILF3, ILRUN, IMPDH2, INAVA, INPP5D, INPPL1, INS, IPO7, IRAK1, IRAK3, IRAK4, IREB2, IRF1, IRF2, IRF4, IRF5, IRF7, ISG15, ITCH, ITFG2, ITGA1, ITGA4, ITGA9, ITGAL, ITGAM, ITGB2, ITGB6, ITGB7, ITGB8, ITK, ITPKB, JAG1, JAG2, JAGN1, JAM2, JAM3, JARID2, JMJD6, JUN, JUNB, KARS1, KAT2A, KAT7, KAT8, KCNJ8, KCNN4, KCP, KDELR1, KHDRBS1, KIF5B, KIRREL3, KIT, KITLG, KLF1, KLF10, KLF4, KLHL6, KLK7, KLRD1, KMT5B, KMT5C, KRT1, KRT75, KYNU, L3MBTL3, LAG3, LAMP1, LAT, LAT2, LAX1, LBP, LCK, LCP1, LCP2, LDB1, LDLR, LEF1, LEO1, LEP, LEPR, LGALS1, LGALS3, LGMN, LIF, LIG4, LMBR1L, LMO1, LMO4, LOXL3, LPXN, LRCH1, LRFN5, LRP5, LRP8, LRRC17, LRRC32, LRRK1, LSM14A, LTA, LTB, LTBR, LTF, LY6D, LY86, LY96, LYL1, LYN, LYST, MAD1L1, MAEA, MAFB, MALT1, MAP2K1, MAP3K14, MAP3K7, MAPK1, MAPK14, MAPK3, MAPK8IP1, MARCHF7, MASP1, MAVS, MB, MBL2, MCM3AP, MCOLN2, MCU, MED1, MEIS1, MEIS2, MERTK, METTL3, MFHAS1, MFNG, MID2, MIF, MIMS2, MITF, MKNK2, MLH1, MLKL, MMP12, MMP14, MMP21, MMP28, MMP8, MOSPD2, MOV10, MPIG6B, MPO, MPP1, MR1, MRC1, MS4A1, MS4A2, MSH2, MSH6, MSMP, MSN, MST1, MSTN, MTHFD1, MTOR, MTURN, MUL1, MYB, MYD88, MYH9, MYO18A, MYO1C, MYO1E, MYO1G, MYSM1, MZB1, NBEAL2, NBL1, NBN, NCAPG2, NCAPH2, NCBP3, NCK1, NCK2, NCKAP1L, NCOA6, NCSTN, NDFIP1, NDRG1, NECTIN2, NF1, NFAM1, NFATC2, NFE2L2, NFKB2, NFKBIA, NFKBIZ, NHEJ1, NKX2-3, NKX2-5, NKX3-2, NLRC5, NLRP3, NLRX1, NMI, NOD1, NOD2, NOP53, NOS2, NOTCH1, NOTCH2, NPLOC4, NR1D1, NR1H3, NRROS, NSD2, NTRK1, NUB1, NUDT21, OAS1, OAS2, OAS3, OASL, OCSTAMP, ONECUT1, OSTM1, OTOP1, OTUD7B, OTULIN, OXSR1, P4HTM, PABPC4, PADI2, PAFAH1B1, PAG1, PARK7, PARP14, PARP3, PATZ1, PAWR, PAX1, PAXIP1, PBX1, PCBP2, PCID2, PCK1, PDCD1, PDE12, PDE1B, PDE4B, PDE4D, PDE5A, PDGFB, PDGFRA, PDPK1, PECAM1, PELI1, PGLYRP1, PGLYRP2, PGLYRP3, PGM3, PHB1, PHB2, PHLPP1, PHPT1, PIANP, PIAS3, PIBF1, PICALM, PIGR, PIK3CB, PIK3R1, PIK3R6, PIKFYVE, PIM1, PIP4K2A, PIR, PITHD1, PJA2, PKN1, PKNOX1, PLA2G10, PLA2G1B, PLA2G2D, PLA2G2F, PLA2G3, PLA2G4A, PLA2G5, PLA2G7, PLCB1, PLCG1, PLCG2, PLCL2, PLD4, PLEK, PLEKHA1, PML, PNP, PODXL2, POLB, POLR3A, POLR3B, POLR3C, POLR3D, POLR3F, POPDC1, POU2AF1, POU2F2, POU4F2, PPARG, PPARGC1B, PPP2R3C, PPP3CB, PQBP1, PRDM1, PRDX1, PRDX2, PRDX3, PRELID1, PREX1, PRF1, PRKAR1A, PRKCB, PRKCD, PRKCE, PRKCQ, PRKCZ, PRKD2, PRKDC, PRMT1, PRNP, PROCR, PRR7, PRRC2C, PRXL2A, PSEN1, PSMA1, PSMB10, PSMB11, PSMB4, PSMB8, PSMB9, PSME1, PSPC1, PTGER4, PTK2B, PTN, PTPN11, PTPN2, PTPN6, PTPRC, PTPRD, PTPRQ, PTPRZ1, PTX3, PUM2, PUS7, PVRIG, PYCARD, PYGO1, RAB10, RAB17, RAB20, RAB27A, RAB29, RAB32, RAB33A, RAB35, RAB3B, RAB3C, RAB43, RAB4A, RAB5B, RAB6A, RAB7B, RAB8B, RABL3, RAC1, RAC2, RAF1, RAG1, RAG2, RARA, RARG, RARRES2, RASAL3, RASGRP1, RASSF2, RB1, RBCK1, RBFOX2, RBM14, RBM15, RBM47, RBP1, RBPJ, RC3H1, RC3H2, RCOR1, RELA, RELB, RET, RFTN1, RGCC, RHAG, RHBDD3, RHEX, RHOA, RHOH, RIF1, RIOK3, RIPK1, RIPK2, RIPK3, RIPOR2, RLIG1, RNF125, RNF135, RNF19B, RNF216, RNF26, RNF41, RO60, ROCK1, ROGDI, ROMO1, RORA, RPL22, RPS14, RPS19, RPS6KB1, RRAS, RRS1, RSAD2, RTKN2, RUNX1, RUNX2, S100A14, S100A9, S1PR1, SAMHD1, SARM1, SART1, SART3, SASH3, SBDS, SBNO2, SCAP, SCG2, SCIMP, SCIN, SCRIB, SDC4, SDHAF4, SEC14L1, SELE, SELL, SELP, SEMA4A, SEMA7A, SERINC3, SERINC5, SERPINB12, SERPINE1, SETD1A, SETD2, SFRP1, SFRP2, SFTPD, SFXN1, SGPL1, SH2B2, SH2B3, SH2D1A, SH3KBP1, SH3PXD2A, SHFL, SHH, SHLD1, SHLD2, SHMT2, SIAE, SIN3A, SIPA1L3, SIRT1, SIT1, SIX1, SIX4, SKAP1, SKIC8, SKIL, SLA2, SLC11A1, SLC11A2, SLC12A2, SLC15A4, SLC25A38, SLC26A6, SLC37A4, SLC39A10, SLC39A3, SLC40A1, SLC46A2, SLC4A1, SLC7A1, SLC7A11, SLC7A6OS, SLC8A3, SLC8B1, SLC9B2, SLPI, SMAD3, SMAD5, SMAD6, SMAD7, SMAP1, SMPD1, SMPD3, SNAP23, SNCA, SNX10, SNX4, SOCS1, SOCS5, SOCS6, SOD1, SOD2, SOS1, SOS2, SOX11, SOX12, SOX13, SP3, SP7, SPHK1, SPHK2, SPI1, SPINK5, SPNS2, SPON2, SPPL2A, SPPL2B, SPPL3, SPTA1, SRC, SRF, SRP54, SSBP3, ST3GAL1, ST3GAL4, STAP1, STAT2, STAT3, STAT6, STING1, STK10, STK11, STK3, STK39, STK4, STOML2, STX4, STX7, STX8, STXBP1, STXBP2, STXBP3, STXBP4, SUCNR1, SUPT6H, SWAP70, SYK, SYNCRIP, SYT11, TAFA4, TAL1, TAP1, TAPBP, TAPBPL, TARBP2, TASL, TBC1D10C, TBK1, TBX21, TCF21, TCIM, TCIRG1, TCTA, TEC, TENT2, TESC, TESPA1, TFE3, TFEB, TFRC, TGFB1, TGFB2, TGFB3, TGFBR1, TGFBR2, TGFBR3, THBS1, THBS4, THEMIS, THEMIS2, THOC1, THOC5, THRA, THY1, TICAM1, TIFA, TIPARP, TIPE2, TKFC, TLR1, TLR10, TLR2, TLR3, TLR4, TLR6, TLR7, TLR8, TMBIM6, TMEM102, TMEM131L, TMEM14C, TMEM176A, TMEM178A, TMEM190, TMEM64, TMEM91, TMEM98, TMOD3, TNF, TNFAIP1, TNFAIP3, TNFRSF11A, TNFRSF13B, TNFRSF17, TNFRSF1B, TNFRSF21, TNFSF10, TNFSF11, TNFSF12, TNFSF13, TNFSF13B, TNFSF14, TNFSF15, TNFSF18, TNFSF4, TNFSF8, TOB2, TOLLIP, TOMM70, TOP2A, TOX, TP53, TRAF2, TRAF3, TRAF3IP2, TRAF6, TRAFD1, TRAT1, TREM2, TREX1, TRIB1, TRIL, TRIM10, TRIM11, TRIM13, TRIM21, TRIM25, TRIM26, TRIM27, TRIM32, TRIM35, TRIM44, TRIM55, TRIM6, TRIM62, TRIM8, TRPM2, TRPM4, TRPV4, TSC1, TSC22D3, TSHR, TSPAN2, TSPAN32, TSPAN6, TSPO2, TTBK1, TTC4, TTC7A, TTLL1, TTLL12, TUSC2, TWSG1, TXK, TXLNA, TYR, TYRO3, UBA5, UBASH3A, UBASH3B, UBE2K, UFD1, UFL1, UMOD, UNC13D, USP15, VAMP3, VAMP7, VAMP8, VAV3, VCAM1, VEGFC, VEGFD, VIM, VNN1, VPS26B, VTCN1, WAS, WASF2, WASL, WDFY4, WDR1, WDR7, WNK1, WNT1, WNT10B, WNT2B, WNT3A, WNT4, WNT5A, XRCC5, XRCC6, YTHDF2, YTHDF3, ZAP70, ZBP1, ZBTB1, ZBTB16, ZBTB24, ZBTB46, ZBTB7A, ZBTB7B, ZC3H12A, ZCCHC3, ZDHHC1, ZEB1, ZFAT, ZFP36, ZFP36L1, ZFP36L2, ZFPM1, ZMIZ1, ZMPSTE24, ZNF335, ZNF385A, ZNF580, ZNF784, ZPBP2
